Gene lists read by software from the paper's tables and supplementary files (Rummagene). Names were converted to human gene symbols, whatever the organism studied; row order is not kept.

Genes (7): ABCB1, ACE, CYP1A2, CYP3A5, MTHFR, NR1I2, VDR
Column: CPPM-9-299.nxml--Gene
Caption: **2**  Selected VIP Pharmacogenomics Genes: Renal Function, Blood Pressure and Salt-sensitivityRenal FunctionABCB1ACECYP1A2CYP3A5MTHFRPXRVDR

Paper: PMC3460365
